Paper: PMC9291948
Gene lists read by software from the paper's tables and supplementary files (Rummagene). Names were converted to human gene symbols, whatever the organism studied; row order is not kept.

Column: JEZ-338-129-s001.xlsx-apNotocho_specific_conserve-Gene_name
Caption: 1:1 orthologous genes that are specifically conserved in the notochord (see Supporting Information Data **S2**)  Supporting information  Click here for additional data file
Genes (222): SPIDR RALB BACE2 RPL24 INPP5A CYLD RNH1 ZNHIT6 TUFT1 SLC16A5 IRX5 TMEM243 SHISA2 GPATCH3 HSF2 GTF3C1 C2CD2L CAPN5 PAQR7 RGMB SCNN1A RBM6 IFT43 TMED10 ROBO1 RPL13 WDR6 PSAT1 COPS8 PLAT MED18 WHAMM GADD45A GNAS SLC44A1 BRD8 SELENOS CALN1 RPL31 NCOA5 PAN2 PPIL2 FOXP2 KCTD14 MOSPD2 TMEM35A GOLIM4 RPRD1B CDO1 ZNF367 MYO9A USP45 SLC25A48 ARHGAP19 PCNA NFIA ARHGAP42 C9orf85 SPATA6 STARD3NL CUL2 TERT FAS TNFRSF6B ELOVL6 DCX NUBP1 MAGOH TMEM17 MLLT3 MAP2K4 OAZ1 NMNAT1 OTUD4 RAPH1 CRCP CLMP UBXN2A EDARADD CHST12 CAMSAP1 NPEPL1 FTL MALT1 RAB27A MORC4 FOXRED2 UST APIP ERBIN CDK14 CCDC171 RAD54B PCSK5 TMSB15B RND2 TMEM245 EVI5 NOLC1 NSUN3 RPL11 RC3H2 CAPRIN1 COX7B RPS26 NABP1 RNASET2 ZNF593 ZC3H18 CCDC137 BMPR2 AREL1 PPP4R4 OSTM1 REXO2 GLTP PHETA2 POLR3K CNRIP1 REXO5 METAP1D CRYAB FXN CLEC19A FAT4 F5 ACSL1 DPH6 LARP6 ZNF423 DUSP10 DCLK2 KIAA0232 BLM BMS1 PLS3 BMP7 CFLAR GPATCH1 SLC66A2 RNF13 COMMD6 SORL1 RNF122 BAALC ROBO2 GSAP ERLIN2 SMIM15 MAP2K1 HNRNPR NAPG PPAT SRFBP1 IGSF11 LMAN1L PICALM TMEM229B TGDS SLC46A1 GLE1 THEM4 OSBPL5 SSBP1 BPNT1 SNRNP25 AP3M2 ZDHHC20 ALG14 PHF19 CHTF8 SPPL2C CCDC112 TMED7 PLOD1 DOCK11 RNF20 FICD KIZ CFAP263 CNOT10 SVIL SMAD1 MTRR IPO5 PTGR3 EPHX2 RPL27 UBA6 TRAF2 CHD1L ATP10A STAM TRAF3 SDC3 BPGM METTL22 LDAH MBNL1 CHM MAGI3 RIMKLB HDLBP GSR TPK1 TRAIP WIF1 PARP8 CPEB4 HECTD2 SEC23A CHST10 PIP4K2A URB1 PGD SLC9A6 SPG11 YBX3 APAF1 MAPRE2 MEOX1 DDX4
